Paper: PMC5121252
Source: Rummagene, which extracts columns of genes from supplementary tables. Genes are given as human symbols even where the study used another organism, and not in the table's order.

Column: main.nxml--Gene_symbol; mmc1.xlsx-S4_SNPs-Supplemental_Table_4_Amino_acid_replacements_in_branchs_leading_to_species_with_an_intact_gestational_sac_at_birth_near_locations_of_human_SNPs
Caption: nucleotide substitutions in lineages that evolved the character state of intact membranes during parturition. **Table 2**  Number of replacement substitutions in lineages leading to species with an intact gestational sac at birth close to the site of a human SNP. The number of SNPs as listed includes missense SNPs obtained from the 1000 Genomes Project. SNPs listed correspond to amino acid replacements that occurred in significantly adaptively evolving genes implicated in PPROM. Replacement substitutions are those missense amino acid changes that occurred along the lineages leading to mammals born with intact gestational sacs (guinea pig, rabbit, cow, horse, dog, and elephant)ADAMTS2COL1A1COL5A1CRTAPLEPRE1
Genes (5): ADAMTS2 COL1A1 COL5A1 CRTAP P3H1

Column: mmc1.xlsx-S2_species_gene_ID-Supplemental_Table_2_Species_and_gene_assession_numbers_used_in_present_study; mmc1.xlsx-S2_species_gene_ID-Unnamed_1; mmc1.xlsx-S3_log_likelihood-Unnamed_1
Caption: Supplementary material.Supplemental Table 1. Video results of mammalian birthsSupplemental Table 2. Species and gene accession numbers used in present studySupplemental Table 3. Codeml log likelihood scoresSupplemental Table 4. Amino acid replacements in branches leading to species with an intact gestational sac at birth near locations of human SNPs
Genes (10): ADAMTS2 COL1A1 COL1A2 COL3A1 COL5A1 COL5A2 CRTAP P3H1 PLOD1 ZMPSTE24

Column: mmc1.xlsx-S4_SNPs-Unnamed_2
Genes (15): DOCK11 FBN2 FLVCR2 GAA GCG GGCT GGT1 GLS GLYAT GUCY2C MPG QPCT SERPINA1 TAT UGT8

Column: mmc1.xlsx-S4_SNPs-Unnamed_7
Genes (15): AGA AGT ATM GCA GCG GGCT GGT1 GLS GLYAT GUCY2C MPG QPCT SERPINA1 SFXN1 UGT8
